Paper: PMC11984592 (part 2 of 2)
Source: Rummagene, which extracts columns of genes from supplementary tables. Genes are given as human symbols even where the study used another organism, and not in the table's order.

Column: mmc7.xlsx-venne-疾病靶点
Genes (1143): TTN PSMB9 SIKE1 LDB3 ACE2 IFNA2 TNFRSF9 RNASEL PPP2R5E TKT IL2RB FCHO1 XRCC5 FCER2 PCNA SCNN1A CD151 LGR5 MARCKS NBN PFDN5 PTCH1 TAP1 ACSL4 ANK2 SFTPB NHEJ1 GABPA CD3G PPP4C SUZ12 MBTPS1 CYCS HRH1 PLCG1 TAFAZZIN SOD1 TEC TMPRSS11D CFI PRKG1 FCGR3A TGFB2 HIVEP3 IFI6 IL33 PROM1 CYSLTR1 ITGAX DNAH11 FXN H2AC21 IMMT ASZ1 STT3B FN1 FCRLA DCLRE1C SLC20A2 KITLG DEDD2 FLG XPO1 LILRB1 SLC17A5 CCN2 MXRA8 GZMB IDUA GBA1 CYP2E1 CD36 STIM1 FANCL TLL1 WDR5 FAH MTHFSD MAPK1 AKAP9 DEFA1 WASF2 PPT1 FCGR2A HPRT1 STK4 HYOU1 DEFB1 MACROH2A2 CTLA4 RYBP POLR2L GTF3C2 CD163 TNFRSF13C PDGFRA MUC2 CAMLG PNP ZNF683 NPHS2 PTGDR2 SLC34A1 ALDOA NOS1 IFNG COQ2 MB UQCRH DDX20 EGF PTGER1 KLRG1 IGK BAP1 BTK PLK1 MTOR AP2A2 ANXA2 NCF2 SERPING1 HSFX1 EIF2S1 POLR3C ATRX IL10RB TINCR FPR1 RAD50 CP YWHAE MMP8 TAC1 KRT14 ARMC9 TNFSF13 IRF2BP2 PRKAR1A POSTN MUC3A EIF3F CDIPT BRAF UROD TNNT2 PDHA1 CD244 HFE COL4A1 XDH TRPM7 ACTR2 KCNH2 HSP90AA1 M6PR ITGA4 PIK3CG TRIM21 RNASE3 TNFRSF8 KHDRBS1 GSTT1 MYO5B IL21R ITGAV MAPKAPK2 POU5F1 BPIFB6 DNAH5 TBX21 CD2AP MT-ND1 CD8A SGSH AKT3 ACKR1 PTPRC HRH2 DDAH2 ZNFX1 PSMC4 FAS RNASEH1 HOXD13 TMPRSS9 MEFV IFNA1 RFX5 IL12A S100A9 CHCHD3 TOP3A SKI DNMT3A CCR5 TNFRSF1A LYST CD69 CREB1 POLD1 RSRP1 H2AC16 HGS HMOX1 GFI1 CTSG NPM1 IL18 IL7 TLR7 POP1 PGF CHID1 XRCC4 ATP4A OPRK1 ISLR NKX2-1 LTF NME4 FGFR1 NQO1 SGK1 AGMAT EPX PDIA3 ITPKB INS TMEM70 DUSP1 ATM ARSB SAA1 RAD17 CDCA7L H2AC14 ALK SH2D1A RNF128 NBAS F2R EVI5 PGK2 PNPLA2 KNG1 HADHB MRPL28 CIRBP MAN1B1 CCR7 ATG5 IL10 SELENON CACNA1D IKBKB MAOA SLAMF1 H2AX LY9 FCMR TLR3 MGMT BMP7 PABPC4 ISG20 DNA2 ICAM3 RPN2 SSB PSMA2 KIAA0319L LCN2 AICDA CYP2A6 GDAP2 OPA3 UMOD PRDM1 MAPK14 TNFSF12 SMOC1 HDAC2 RFXANK TLR5 IGBP1 GSTM1 MKI67 FOXP3 CD1D IFI44 SH2D3C PLEK TTC7A ABL2 PRKDC GNS MSMB C1orf162 SLPI TPM3 PTGDR TPP1 FOXO3 MGST3 WAS RC3H1 BLNK PKD1 RSAD2 CSF3 EPHA2 MCOLN1 RORC SUV39H1 VWF H2AC11 DENND2B ABL1 CDHR3 PGM3 RPA1 ACADM VCAM1 LCP1 REN BMP4 FCGR2B LYN MS4A1 EFS TPI1 BCL11B CD5 BMP2 CNR1 KLRK1 SNAP47 EP300 CCL24 COQ8B ANXA5 PLA2G2A RNASE2 CCR8 CD81 HP CDC25A HBEGF DDX1 APOL1 TSLP LBP EXTL3 NRAS THBD CACNA2D1 CD38 COL4A5 CD79A KIF1B ICOSLG CDKN1B RUMY1 IL5 BCL10 HGSNAT XPA CSF2 CD48 FCGR1A IL19 ATP12A IL33R TPSB2 MGP ICOS NPHP3 ADA2 PIH1D1 CD44 FASLG NDRG1 ACTC1 SCNN1B F11R ST3GAL4 CYP2D6 CFHR5 CD80 MUC5AC LIF IL2 PHF13 C1QA ERN1 ACTB LRBA HLA-DQB1 LRP2 RMI2 TNFRSF14 CTPS1 DDIT4 MDC1 CD34 ICAM1 SH3BP5 TGM2 DNASE1 SYNJ2BP HYAL1 DNMT3L CHI3L1 IREB2 TAPBP CD1C CSMD1 IL7R SETX IL4 OCRL SLC34A3 SOCS3 DNAH8 SERPINA6 SIGLEC5 RAD51C ATF2 NPPB HSPA4 ADPRH CIITA HBB ZBTB25 NMB PODXL TMPO IFI44L BRCA2 CCR6 PRKAR1B TNFRSF13B GALNT3 NDUFA10 GLI1 OMP ALMS1 SEC23B IFIH1 PECAM1 IKBKE KDM1A ACBD3 NPSR1 REL CD86 SMC6 PIK3R1 PIK3CA CDK2 FAHD1 KCNQ1 FLNA SDC3 CFH OCIAD2 AGRN CYP2R1 RSPH4A LMX1B ALB TRAF5 BYSL CR1 ZC3H12A MYLK CXCR3 HLA-DQA1 DOP1A LMO2 CACNA1A PRB2 XIAP IL21 CYP1A1 ZMPSTE24 SLC39A7 STAT3 GATA2 SERPINA7 IL6 SELE NCOA5 IL3 NAE1 RPS17 ADAR NPTX1 MAOB CD4 N4BP2L2 RAD51 HLA-A CCT4 HAX1 ADRB2 GZMK PRG2 CD14 TP53 PTGS2 THY1 AVP DNAAF5 CDC25C TSPAN4 SLC5A1 RO60 BMP6 JAK1 CHD7 FLT3LG SERPINB4 ELN GC FYN TNFRSF17 C3 SAA4 BATF3 FCRL4 MRE11 TCL1A CYBB ACTN4 DDX50 STXBP2 CD27 PNKP IL12B AR ZAP70 AHSG KLRC1 NAGLU TLR9 RPL22 KLHL27 TNFSF13B NPY SLAMF6 EZR SERPINA1 FCN3 CCR4 GLI2 IGSF8 CD1B MYH7 TUG1 ZYG11B COPA MUC5B TIMM50 MTHFD1 LRRC8A IL9 NT5C1B NPHS1 CRLS1 SPI1 MANBA MYCN LRPPRC IL6R AKT1 CD1E RIPK1 SPEN PTGES3 JUN KRT18 SMC1A IKBKG HSPG2 GUSB MAPK8 YOD1 MMP13 HLA-DRB5 PPIA OPRM1 CCL11 DGKE MDM2 AREG CBX5 CCL5 MME GATA4 FLT3 PGR SDHC NEU1 F2RL1 PI3 SP1 PSAP CYP3A4 AK2 BAG6 PHYH NECTIN4 ETS1 ITGB2 TPO CTCF TOE1 LAMA5 PTGER3 CUBN CARMIL2 EGFR DNMT3B CXCR5 BAK1 STK11 VEGFC DCAF8 APP CCL2 ZCRB1 CYP2C19 OR14I1 IVNS1ABP SMARCA4 METAP1 TOP2A IRF1 AIRE ANPEP HELLS H2AC12 CRAT LAS1L LIG1 DEFB4A C4A MTHFR CHEK1 DNAI1 CHRNA7 NLRC4 EXO1 LAMTOR5 CXCL8 CDKN2A UNC13D LACTB CSN1S1 SMPD1 CD3D H2AC18 F2 NR5A2 ALOX15 BMX LAMA3 MARCHF8 MCL1 RSPH9 TFDP2 GPT SETDB1 NOS3 TRPV1 MPO EFTUD2 SARM1 H2AC20 PIK3CD KRT19 ODC1 MKRN3 RAG1 BRF1 SLAMF7 EIF4B STX11 CARD11 NOMO3 FGF10 FBXO2 FURIN MIF4GD ENO1 PSMB8 ARL4D MMP9 TNFSF4 TCF3 IL17RA CHEK2 CCL22 PMP2 IL4R CCL20 TPSAB1 SERAC1 WT1 LTA MARK2 ERCC6 PNPT1 CASP3 COL2A1 TIMP3 SMARCA5 MPL LCP2 RPGR FANCI CALCOCO2 ADA BOLL S100A8 ZCCHC3 VIPR1 ATF6 MNAT1 TNFRSF10B VKORC1 MYCL CACNA1S AIM2 TIMP1 TF PTPN22 SORT1 RPS20 AGER FGF2 HSFX2 DUSP10 C4B CD40LG RBM15 CYP1B1 TUSC3 BCR FHL2 BCL2 MARK3 SYNE2 MUC4 UBE2N NOD2 AMPD1 SCNN1G MECP2 MOV10 FLVCR1 HNRNPU FGR TENT5C BPI WDPCP GRP VIP LCK ARCN1 MAPK3 EPCAM PPIG GM2A CD79B SFTPA1 DPP4 VRK2 NLRP3 CEBPB SERPINE1 ITK BACH2 CD19 CLDN1 PARP1 VCP EHMT2 GATA3 FANCD2 CALCA NFKB1 CCL7 LGALS8 COPB2 CAMK2D ELANE VEGFA COL4A2 KLRD1 PTGS1 ICAM2 CDK1 C5AR1 TYK2 IL15 PLCG2 ENO2 TTF2 AP2B1 SELL ABCA3 NCAM1 CXCL9 ISG15 BZW2 TP53BP1 ZNF410 MYSM1 SIRT3 DKC1 GALE SLC16A1 CXCR4 DHODH PRR4 ZBTB24 TRIM54 SDHB RFXAP SLC2A1 FOXN1 RAC2 LEP PAX2 CCL4 AFP HSPB1 WARS2 HESX1 DEFA5 NOS2 MYH9 IFNLR1 BET1L PIK3C2B ADISSP BLM MKRN2 TRIM63 CCL3 TOR1A IGLL1 H2AC13 GYPA U2AF1 CD70 LTAP1 SPINT2 STAT5A PRDM2 TG APOE SLC11A1 AGK IL2RA KLF6 TXN RBBP8 CD28 MUC7 TLR4 SYTL1 TMPRSS15 MALT1 PSMA7 AHCY CXCR2 ARSA SLC5A6 SLC20A1 P2RX7 C11orf65 CHMP2B CD40 H2AC1 CFTR TXK NID1 SFTPD IGF2R LAT GLB1 IVL CDKN1A TFF3 B3GAT1 NFE2L2 GAS6 FCGR3B RFX1 GLA LALBA IDS SPAST BTF3 GNPTAB DNM3 IL10RA H3-7 PMS2 CFHR3 PRTN3 IFNB1 FEN1 ADI1 CD46 SIRT1 IL16 TERF1 TGFB1 ABHD17A WDR48 DAPK1 TNFRSF4 E2F1 TNF CPT2 IL26 SYNJ1 FZD8 LTA4H TOPBP1 INF2 TARBP1 PDGFRB ATRIP CSF1 PIM1 NFKB2 OGA IKZF1 APTX AHR RCAN3 PRKACA H2AC15 ITCH DNASE1L1 ALOX5 TRAPPC3 STX5 CXCL12 PITRM1 DOCK8 CTSB STAT1 HLA-B HLA-DMA CFP XRCC1 FBXO6 CD3E RPE65 PPIH MEIS1 TARDBP PML EIF2B3 F5 TBCB ATF3 CMPK2 ACTN2 ITGAM BDNF NR3C1 IL13 S100A12 TGFB3 UHRF1 MMP3 ORC1 LMNA SNAPIN LCN1 GAPDH IL1B XPR1 LIG4 CCR3 PPP1R15A MMP1 HSP90AB1 SLC46A3 PRKCD PTEN RPLP2 ATP5F1D SRC SMARCA2 NOG HLA-E GGT1 CFHR1 IL2RG MBL2 SERPINB1 DNAI2 CXCL10 ACAT1 HOXC6 GSN KPNA2 TFAP2A WRN CCL17 ADAM17 TBX6 ARL2BP RAD54L SDC1 JMJD6 RPA2 TACR1 PLEKHO1 CRP PPIB G6PD PMPCB SFTPC DNMT1 LIG3 HAVCR1 COL4A4 JAK3 FCRL6 MUC1 STAT5B TTR ITGB3 DHPS MSH3 TUBG1 CR2 AUH CAT TOMM40 TRAF6 CWC15 CACNB2 RMI1 GSR CORO1A IFNAR2-IL10RB SHH CXCR1 STAT6 SLC34A2 CD247 IL27RA SOD2 CD1A BLZF1 ORMDL3 CD55 SERPINA3 HDAC1 BAX COL4A3 SPTAN1 APOA2 MAP2K4 CCDC40 CRYAA PALB2 XRCC6 OTC EDN1 EBNA1BP2 EIF2AK2 FUT3 METAP2 DNAAF2 IFT81 CCHCR1 PDE4A IL18R1 CCL26 RAG2 TLR2 ZBTB38 VAMP7 DCTN2 PRKCA NOMO1 TAP2 H2AC17 VPS72 EML4 COL20A1 ADAM33 IL1A SYK PLA2G6 GALNS CXCL1 MYC HPGDS IL1RN GK GZMA ACE SOX2 GSTP1 IRF4 EPHX1 RNF115 IL17A RAB4A ITGAL FKBP1A FOXN2 SCGB1A1 CFL1 BRCA1 KLK1 FGF23 MAGT1 RASSF1 SPAG1 CTSD MAF B2M NOTCH1 MMP12 ATR POLR2B OPA1 LEPR GPATCH3

Column: mmc11.xlsx-Related_targets_compound-R_-3-Hydroxybutyricacid
Genes (5): HMGCR EGLN1 HDAC3 CA1 CA9

Column: mmc11.xlsx-Related_targets_compound-2-Phenylethanol
Genes (5): MIF CYP11B1 CA2 GSR CYP11B2

Column: mmc11.xlsx-Related_targets_compound-3-Hydroxyphenylaceticacid
Genes (19): KDM4C ESR2 KDM3A CA13 YWHAG CA3 CNR2 KDM6B SLC22A6 TPMT MIF PTGDR2 CXCL8 AKR1C3 CA2 FTO KDM4A AKR1B1 CNR1

Column: mmc11.xlsx-Related_targets_compound-4-Hydroxybutanoicacid
Genes (57): AMPD2 AKR1B1 LANCL2 ANPEP ACE SELP TGM2 DNMT3B SELE FFAR1 MMP9 MME MMP1 PYGM KDM4A MMP12 AMPD3 SLC13A5 ICAM1 MMP16 SLC22A12 PTGS1 HMGCR IGF1R FBP1 CFTR IMPDH2 PARP10 ERBB2 CASP1 INSR PTGDR2 ACLY TOP1 LTA4H TBXAS1 MMP8 PARP1 FDFT1 PIK3CG MMP14 GSK3B MPI EGLN1 PIK3CA MAPK8 ITGB2 MKNK2 CTSA GRK6 CTNNB1 ITGAL NAAA IMPDH1 PYGL CSNK2A1 MMP13

Column: mmc11.xlsx-Related_targets_compound-Adenosine
Genes (71): SRC ADORA3 P2RY1 CA2 MCL1 F2 SETD2 SMYD2 PNP CDA AHCY GBA1 FUCA1 INMT MTAP P2RY11 PNMT SETD7 SRM PRMT7 DPP4 IARS1 GRK1 SMS FBP1 DNMT1 ADORA2A SUV39H1 MAPK1 IDO1 HSPA1A SLC28A2 SLC29A1 GAA AMD1 CARM1 GSK3B HSPA8 CDK4 PDCD4 DOT1L EHMT2 EZH1 MAPKAPK2 SETDB1 EZH2 CA1 ADORA1 ADA CA14 DNMT3B DAO ADK EHMT1 FHIT CA12 ADORA2B PRMT1 KMT2A PRKACA CA9 CCND1 GAPDH ROCK2 RARS1 HSPA5 OGA PIM1 EGFR HSD17B1 PARG

Column: mmc11.xlsx-Related_targets_compound-alpha_alpha-Trehalose
Genes (32): FGF1 DRD1 APH1B HTR2C PSENEN ADRA1A ADRA1D HTR2A HTR1B ADRA2C HSP90AA1 HTR2B HPSE PSEN1 DRD3 HTR6 CYP2D6 FGF2 NCSTN ADRA2B ADRA2A CDK1 LGALS8 DRD2 RORC LGALS3 PSEN2 STAT3 APH1A LGALS4 FOLH1 VEGFA

Column: mmc11.xlsx-Related_targets_compound-Citricacid
Genes (10): CA12 CA1 TGM2 CA2 CA9 BRAF PARP1 ACHE TSPO ACACB

Column: mmc11.xlsx-Related_targets_compound-Cytidine
Genes (42): CA14 CSNK2A1 HSPA5 DPP4 AHCY ADORA3 DAO PTPN1 TYMS PYGM MAPK1 MCL1 KDM4E PNP CA12 GSK3B CCNT1 ADK CA9 FUCA1 TK1 HEXA GBA1 HSPA8 EHMT1 CDK9 CA1 F2 PTPN2 CDA ADORA2A ADORA1 ADA GAA HEXB EHMT2 PDCD4 CA2 PIM1 OGA IDO1 GAPDH

Column: mmc11.xlsx-Related_targets_compound-Enol-phenylpyruvate
Genes (10): TRPA1 TLR4 CA12 AKR1B1 HCAR2 CTBP2 CA2 DAO CA1 CA9

Column: mmc11.xlsx-Related_targets_compound-Guanosine
Genes (49): HSPA5 IDO1 MCL1 RAC1 CA9 OGA HSPA8 EIF4E CA1 EHMT1 DPP4 AHCY DAO ADK TYMP CDC42 F2 PDCD4 GRK1 HK2 PNP TYR FUCA1 GAPDH ADORA2A CA7 EHMT2 HPRT1 POLA1 SETD7 HK1 SRM CDA TK1 GAA GBA1 EGFR CDK4 TERT CD38 CCND1 MAPK1 CA2 CA12 ADORA3 CA14 CA13 ADA ADORA1

Column: mmc11.xlsx-Related_targets_compound-Inosine
Genes (44): CA2 PTPN2 HEXB MCL1 CA1 TYMP EHMT1 PTGES KDM4E HSPA8 PYGM ADORA1 CA12 TK1 SRM GGH RAC1 HPRT1 HEXA AHCY CD38 IDO1 POLA1 CDC42 PDCD4 ADORA3 GBA1 CA9 PNP ADA GAPDH GAA DPP4 OGA EHMT2 HSPA5 EIF4E ADORA2A PTPN1 TYMS CDA FUCA1 ADK SETD7

Column: mmc11.xlsx-Related_targets_compound-Oxoglutaricacid
Genes (5): SCN9A ECE1 FDFT1 P2RY6 NEU3

Column: mmc11.xlsx-Related_targets_compound-Phenylethylamine
Genes (21): HTR2C SLC18A2 ADRA2B DRD2 AOC3 CYP3A4 SLC6A4 HTR1D CYP2C19 MPO MAOA KDM1A TAAR1 SLC6A2 CYP2D6 CYP2C9 SLC6A3 MAOB SIGMAR1 CYP2A6 HTR2A

Column: mmc11.xlsx-Related_targets_compound-Succinicacid
Genes (41): CDK2 PTAFR TNNT2 NR3C1 ACP3 TYK2 CYP51A1 JAK3 TYMS CYP11B2 LRRK2 CASR MTNR1B CYP2C9 CYP19A1 CYP2C19 ADRA2C CA4 JAK2 HMOX1 CYP11B1 JAK1 KDR TNNI3 KCNA5 TRPV3 PGR NR3C2 CCNA1 AURKA RPS6KA5 STK3 STK26 CASP1 NOS2 CCNA2 NOS1 MTNR1A TNNC1 PARP1 HSD17B2

Column: mmc11.xlsx-Related_targets_compound-Sucrose
Genes (34): HTR2C APH1B ADRA2A ADRA2B CYP2D6 HTR1B DRD2 VEGFA HTR2A ADRA1A HPSE FOLH1 PSEN2 LGALS8 DRD3 APH1A ADRA2C DRD1 PYGL HTR2B ADRA1D PSENEN PSEN1 HTR6 CDK1 STAT3 HSP90AA1 TRPV1 LGALS3 NCSTN LGALS4 FGF1 RORC FGF2

Column: mmc11.xlsx-Related_targets_compound-tptal; mmc11.xlsx-venne-Related_targets_compound
Genes (264): CDK1 GRK1 TYMP SMYD2 HTR2A MAPKAPK2 LGALS8 CFTR SCN9A TNNC1 MAOB DRD2 TK1 DNMT1 JAK1 CYP19A1 CCNA1 TOP1 PRMT1 IMPDH2 HK1 IMPDH1 ADRA1D CASR DRD3 CDK9 CSNK2A1 KDM4C PYGM HPRT1 HCAR2 RPS6KA5 LTA4H HTR6 TNNT2 MMP16 SLC28A2 TGM2 SELE GSR TNNI3 LRRK2 ACP3 JAK3 RARS1 EIF4E HTR1B PSENEN OGA CDC42 KDM6B HEXB CCNT1 KDM1A POLA1 HMOX1 CTSA CYP3A4 HTR2C FGF2 NOS2 MAPK8 ACACB CTNNB1 PNP DRD1 AHCY ERBB2 PIK3CG NAAA CA7 CYP11B2 MTAP P2RY6 STK3 FBP1 HSPA5 CA9 PARP10 FUCA1 FFAR1 PNMT SELP TAAR1 MCL1 FGF1 GRK6 SRC TBXAS1 TRPV3 ECE1 HK2 P2RY11 AMPD3 HSPA1A MKNK2 GGH HMGCR CA12 HSD17B2 ADK MPI MMP14 PYGL SLC22A6 GSK3B MMP9 TERT SIGMAR1 EGLN1 CXCL8 CYP2C9 HSD17B1 AURKA P2RY1 CNR2 DAO ADORA2B CDK4 KMT2A PTGS1 FOLH1 KCNA5 TLR4 EZH1 CYP2C19 ADRA1A PDCD4 MAPK1 MME ESR2 ACHE PSEN1 CD38 CDA MTNR1B CYP2D6 ICAM1 MIF PTPN1 SLC5A7 PTAFR SLC6A4 FHIT AKR1B1 PARG PRKACA CA2 HTR1D GAA PTGDR2 CYP2A6 SLC13A5 SRM HPSE HDAC3 CTBP2 ADORA3 CCND1 PGR ROCK2 STK26 TPMT RORC CA1 KDM3A PTPN2 ITGB2 APH1A PTGES YWHAG INSR RAC1 HEXA ITGAL SETD2 HTR2B ACE VEGFA SMS CA3 LGALS4 ADORA1 F2 KDM4E CYP51A1 SLC6A2 IARS1 TRPA1 NOS1 BRAF ACLY PRMT7 AKR1C3 NR3C1 APH1B ADRA2A PIK3CA SETD7 SUV39H1 DOT1L GBA1 AOC3 AMPD2 TYMS MTNR1A CNR1 CYP11B1 FTO SLC29A1 NR3C2 CARM1 FNTB HSPA8 GAPDH CDK2 HSP90AA1 SLC18A2 PSEN2 EHMT1 CCNA2 MMP8 MMP12 ADRA2B KDM4A TRPV1 PARP1 CA4 TSPO NCSTN IDO1 CASP1 SETDB1 TYK2 FNTA JAK2 DNMT3B CA14 PIM1 MAOA NEU3 MMP13 EZH2 MPO EGFR ANPEP KDR SLC6A3 MMP1 LGALS3 AMD1 TYR FDFT1 LANCL2 CA13 ADA INMT ADORA2A ADRA2C EHMT2 DPP4 SLC22A12 STAT3 IGF1R

Column: mmc11.xlsx-Related_targets_Network_pharma-SYK
Genes (82): ITGAV SIRT3 MDM2 NOS1 ABL1 MAOB CDK1 ITGB2 PLA2G2A SRC SLC2A1 CD38 CYP1B1 AR HDAC1 PRKCD CYP2D6 CTSB CDC25A P2RX7 PPIA CTSD ALOX5 NOS2 PTPRC XDH HPRT1 PRKDC MAPK14 FLT3 LTA4H IKBKB HPGDS ITGA4 CYP3A4 EPHX1 SIRT1 STAT3 VEGFA MAPK3 PRKCA IL1B PIK3CG TYK2 EGFR PGR AMPD1 AKT1 PIK3CA IL2 FYN PTGS1 MAPKAPK2 CDK2 PLK1 PDGFRB MCL1 PDGFRA FGF2 TACR1 PTGER3 HSP90AA1 PTGS2 GAPDH EIF2AK2 PARP1 IL6 ADA F2 PNP PIK3CD MAOA MTOR PIK3R1 JAK1 MAPK8 ERN1 RIPK1 EPHA2 FGFR1 TRAF1 ITGB3

Column: mmc11.xlsx-venne-Related_targets_Network_pharma
Genes (91): PRKCA PIK3CG MAPK14 CYP1B1 NOS1 TRAF1 PTPRC ITGA4 CDC25A CALCA VEGFA IL6 PTGER3 EPHX1 IL2 LTA4H ITGAV GAPDH IL1B STAT3 FGF2 MAPK8 TACR1 EGFR XDH CYP3A4 AR SIRT1 AKT1 CTSB PARP1 ABL1 MDM2 JAK1 AMPD1 MTOR IKBKB ERN1 FYN P2RX7 SLC2A1 PGR HDAC1 ADA MAOB CTSD ALOX5 SYK EIF2AK2 CYP2D6 SHH ACE TYK2 SRC MCL1 PRKDC FGFR1 ITGB2 PRKCD PIK3R1 CD38 RIPK1 F2 ITGB3 ANPEP NAE1 PLA2G2A PIK3CA MAOA PDGFRB PDGFRA LCK HSP90AA1 EPHA2 PLK1 CYP1A1 PTGS2 TTR MAPKAPK2 CDK1 SIRT3 PNP PPIA HPGDS PIK3CD MAPK3 CDK2 HPRT1 NOS2 FLT3 PTGS1

Column: mmc11.xlsx-venne-BP
Genes (36): ANPEP CTSD AMPD1 SLC2A1 CTSB ACE SHH EGFR IL6 CALCA TTR LCK SRC NOS2 CYP1A1 HDAC1 CDK1 FYN VEGFA PTGS2 PDGFRA PGR STAT3 FGF2 ADA GAPDH ITGAV HPRT1 PARP1 SYK HSP90AA1 PRKDC FGFR1 HPGDS XDH NAE1

Column: mmc11.xlsx-venne-CC
Genes (28): CTSD SRC TTR STAT3 SLC2A1 VEGFA FGFR1 ADA ITGAV HSP90AA1 XDH EGFR IL6 PGR FYN PDGFRA HPGDS CALCA ACE ANPEP FGF2 HDAC1 GAPDH SYK NOS2 SHH LCK CTSB

Column: mmc11.xlsx-venne-MF
Genes (34): EGFR HPGDS CALCA ACE CTSB VEGFA PGR SHH ADA FGFR1 HPRT1 PTGS2 SYK SRC AMPD1 TTR CTSD PRKDC NOS2 STAT3 FYN HSP90AA1 ANPEP ITGAV IL6 PDGFRA XDH HDAC1 CDK1 CYP1A1 GAPDH LCK FGF2 PARP1

Column: mmc11.xlsx-venne-KEGG
Genes (83): PLA2G2A TACR1 P2RX7 EPHX1 PTGS1 PTGS2 MAPK14 ITGB2 CYP1B1 IL1B MCL1 MAPK3 CDC25A SLC2A1 CYP2D6 IL6 ABL1 MTOR SIRT1 AKT1 NOS1 CTSB EIF2AK2 HDAC1 PARP1 CDK2 TRAF1 PIK3CA ITGAV CYP3A4 PDGFRA TYK2 PIK3R1 PLK1 PDGFRB EPHA2 PRKDC ALOX5 CTSD MDM2 ADA HPGDS ERN1 FGFR1 PIK3CD PTPRC FGF2 MAPKAPK2 SRC STAT3 GAPDH PNP PGR IKBKB HPRT1 ITGA4 HSP90AA1 FLT3 PTGER3 PIK3CG F2 SIRT3 IL2 MAOA AR CDK1 JAK1 ITGB3 LTA4H FYN PRKCA MAPK8 VEGFA XDH AMPD1 RIPK1 CD38 NOS2 MAOB PRKCD PPIA SYK EGFR

Column: mmc11.xlsx-venne-venne; mmc11.xlsx-venne-compound-venne
Genes (34): CD38 GAPDH ACE MAOA NOS1 TYK2 PIK3CA MAOB LTA4H F2 MCL1 PGR MAPKAPK2 ADA ITGB2 EGFR CYP2D6 HPRT1 ANPEP PARP1 VEGFA NOS2 HSP90AA1 CYP3A4 JAK1 STAT3 MAPK8 PNP CDK2 CDK1 FGF2 PIK3CG SRC PTGS1
